Paper: PMC13525701
Source: Rummagene, which extracts columns of genes from supplementary tables. Genes are given as human symbols even where the study used another organism, and not in the table's order.

Column: ADVS-9999-e77504-s001.docx-4-Gene; ADVS-13-e77504-s001.docx-4-Gene
Genes (6): FNDC3B, GALM, GAPDH, MARCHF8, PDHB, PGM1
